Gene lists read by software from the paper's tables and supplementary files (Rummagene). Names were converted to human gene symbols, whatever the organism studied; row order is not kept.

Genes (22): CHMP6, FKBP5, SNX15, CTNNA3, ZNF2, KITLG, MCEE, ADCYAP1, USP49, BRSK2, PLA2R1, GCLC, FEZ1, JAZF1, BEGAIN, CHID1, EPB41L1, PARD3, MPPE1, SYT1, C1QTNF2, DOK5
Column: 13148_2022_1394_MOESM17_ESM.xlsx-SKI-Stress_CpG_gene
Caption: cg18302629–cg05608730, and others, passed adjustment for multiple comparisons at a cohort level (Additional file **17**)  Additional file 17: Table S9. 9.1 The source publications of stress-related CpG sites. 9.2 CpG–CpG associations in the SKI. The models were calculated, using the standard implementation of linear regression. The covariates are specific for every cohort (see methods). The p values were adjusted with the false discovery rate method. The Stress CpG genes were obtained from Illumina annotation files for HumanMethylation450 and MethylationEPIC arrays. 9.3 CpG–CpG associations in the Grady sample. 9.4 CpG–CpG associations in the E-GEOD-41826 (glia) sample. 9.5 CpG–CpG associations in the GSE88890 (BA11) sample. 9.6 CpG–CpG associations in the GSE88890 (BA25) sample. 9.7 Pooled CpG–CpG associations that were nominally significant and detected more than once. 9.8 Pooled CpG–CpG associations that were nominally significant, were detected more than once, and had matching directions for beta coefficients

Genes (13): ZNF701, BEGAIN, KITLG, FKBP5, BRSK2, ZNF2, SNX15, ADCYAP1, C1QTNF2, PLA2R1, CHMP6, FEZ1, MPPE1
Column: 13148_2022_1394_MOESM17_ESM.xlsx-Grady-Stress_CpG_gene

Genes (17): MPPE1, BRSK2, ZNF2, ZNF701, FEZ1, KITLG, CHMP6, USP49, ADCYAP1, C1QTNF2, PLA2R1, JAZF1, BEGAIN, CHID1, FKBP5, SNX15, SYT1
Column: 13148_2022_1394_MOESM17_ESM.xlsx-E-GEOD-41826_glia-Stress_CpG_gene

Genes (16): PLA2R1, SNX15, FKBP5, ZNF2, MPPE1, CHID1, JAZF1, BEGAIN, BRSK2, CHMP6, USP49, ZNF701, C1QTNF2, ADCYAP1, KITLG, FEZ1
Column: 13148_2022_1394_MOESM17_ESM.xlsx-GSE88890_BA11-Stress_CpG_gene; 13148_2022_1394_MOESM17_ESM.xlsx-GSE88890_BA25-Stress_CpG_gene

Genes (10): FKBP5, ZNF2, CHMP6, C1QTNF2, ADCYAP1, USP49, FEZ1, MPPE1, ZNF701, PLA2R1
Column: 13148_2022_1394_MOESM17_ESM.xlsx-Reproducible_subset-Stress_CpG_gene

Genes (6): ZNF2, ADCYAP1, USP49, FKBP5, MPPE1, ZNF701
Column: 13148_2022_1394_MOESM17_ESM.xlsx-Subset_with_matching_direction-Stress_CpG_gene

Paper: PMC9811786
